Source: Rummagene, which extracts columns of genes from supplementary tables. Genes are given as human symbols even where the study used another organism, and not in the table's order.

Genes (14): ACSS3, ANK3, CAVIN4, CTXN3, DAB1, E2F5, KCNQ1, KRT86, NPAS3, SAV1, STARD13, TTC29, UBE2K, XRCC1
Column: v1.xml-Table_1-Closest_gene_50_kb

Genes (10): ABCA7, APOE, BIN1, CD2AP, CD33, CLU, CR1, EPHA1, MS4A6A, PICALM
Column: v1.xml-Table_3-Gene

Paper: PMC4418478
